Paper: PMC12214543 (part 4 of 5)
Source: Rummagene, which extracts columns of genes from supplementary tables. Genes are given as human symbols even where the study used another organism, and not in the table's order.

Column: 41598_2025_7074_MOESM1_ESM.xlsx-S5-sWGA-The_O-GlcNAc_Database
Genes (1228): AAAS, AATF, ABCB10, ABCC1, ABCF2, ABHD12, ACAA2, ACAD9, ACADM, ACADVL, ACAT1, ACIN1, ACSL4, ACTA1, ACTA2, ACTB, ACTG1, ACTL6A, ACTN1, ACTN4, ACTR1A, ACTR2, ADAM10, ADAM9, ADAR, ADGRE5, ADNP, ADRM1, AGFG1, AGPS, AGRN, AHCTF1, AHCY, AHNAK, AIFM1, AIFM2, AIMP1, AK2, AKAP8, AKR1B1, ALB, ALDH7A1, ALDOA, ALKBH2, ANAPC1, ANKRD17, ANLN, ANXA2, ANXA5, ANXA6, AP2A1, APEX1, APMAP, APOD, APTX, AQR, ARCN1, ARF3, ARF4, ARGLU1, ARID2, ARID5B, ARNT, ARPC5, ARPC5L, ASAH1, ASPH, ASXL2, ATAD5, ATF1, ATF6, ATF7, ATM, ATP13A1, ATP1A1, ATP1B1, ATP1B3, ATP5F1A, ATP5F1B, ATP5ME, ATP6AP1, ATP6V0A2, ATP6V0C, ATP6V1A, ATP6V1E1, ATXN1, ATXN1L, ATXN2L, ATXN7, B2M, BACC1, BAG2, BASP1, BBX, BCAS2, BCLAF1, BCOR, BCORL1, BICRAL, BKGD, BMAL1, BMI1, BMS1, BOD1L1, BPTF, BRD3, BRD8, BRIX1, BSG, BSN, BST2, BUB3, BUD23, BZW2, C1QBP, C8orf33, CABIN1, CACYBP, CALD1, CALR, CALU, CAND1, CANX, CAP1, CAPNS1, CAPRIN1, CAPZA1, CAPZB, CAT, CAVIN1, CBFB, CBLL1, CBX2, CCAR1, CCNK, CCNT1, CCT4, CCT6A, CCT8, CD109, CD2BP2, CD36, CD46, CD47, CD58, CD9, CDC23, CDC27, CDC42BPA, CDC5L, CDC73, CDK8, CDKN2AIP, CDV3, CELF1, CENPC, CENPF, CENPV, CERS2, CFL1, CHAMP1, CHCHD3, CHD3, CHD4, CHERP, CHST14, CHTOP, CKAP2, CKAP4, CKAP5, CKMT1B, CLASP1, CLIC1, CLINT1, CLOCK, CLPTM1L, CLPX, CLTC, CLU, CMPK1, CMSS1, CNN2, CNOT1, COPA, COPB2, COPS2, CORO1B, COX11, CPNE1, CPNE3, CPS1, CPSF2, CPSF7, CPT1A, CPVL, CREB1, CRIP2, CRTAP, CSDE1, CSNK2A1, CSNK2A2, CSPG4, CSRP1, CSTB, CSTF2, CTNNA1, CTNNBL1, CTSB, CTSD, CUL4A, CUL4B, CXADR, CXXC5, CYB5R1, CYB5R3, DAG1, DBI, DBNL, DDAH2, DDB1, DDX10, DDX17, DDX21, DDX27, DDX28, DDX3X, DDX42, DDX5, DDX52, DDX55, DDX6, DECR2, DEK, DHX15, DHX37, DHX8, DHX9, DIDO1, DIMT1, DIPK2A, DLGAP5, DLST, DMAP1, DNAJC11, DNTTIP1, DNTTIP2, DOCK5, DPP7, DPYSL2, DSG1, DSG2, DSP, DUSP14, DYNC1H1, DYNC1I2, DYNC1LI1, DYNC1LI2, EBP, ECE1, ECHS1, EEF1A1, EEF1A2, EEF1E1, EEF2, EFTUD2, EGR1, EIF2S1, EIF2S3, EIF3A, EIF3D, EIF3G, EIF3H, EIF4A1, EIF4A3, EIF4E, EIF4G1, EIF4G2, EIF4H, EIF5, EIF5A, EIF6, ELF1, ELF2, ELK1, ELK3, ELOA, EMC2, EMC8, EMD, EMSY, ENO1, ENSA, EP300, EP400, EPC1, EPC2, EPPK1, EPRS1, ERLIN1, ERLIN2, ESCO1, ESYT1, ESYT2, ETF1, ETFB, EWSR1, EXOSC10, EYA3, EZH2, EZR, F5, FAF2, FASN, FBL, FBXL6, FDPS, FH, FHL1, FIP1L1, FKBP4, FLNA, FLNB, FLNC, FLYWCH2, FOS, FOSL2, FOXC1, FOXK1, FOXK2, FOXL2, FOXP1, FOXP4, FSAF1, FUBP1, FUBP3, FUCA1, FUS, FXR1, FXR2, FYRD1, G3BP1, G3BP2, GAA, GABPA, GALNT2, GANAB, GAPDH, GATA2, GATAD2A, GATAD2B, GBA1, GDF15, GGH, GHITM, GLG1, GLRX, GLT8D1, GNAI2, GNAI3, GNB1, GNB4, GNL2, GNL3, GNS, GOLM1, GOLM2, GPC1, GPD2, GPS1, GPS2, GPX8, GRN, GSK3B, GSN, GSPT1, GSTO1, GTF2F2, GTF2I, GTF3C1, GTPBP4, H1-10, H4C9, HADHA, HASPIN, HBA1, HBB, HCFC1, HCFC2, HDAC1, HDAC2, HDGF, HDGFL2, HEATR3, HIRA, HIVEP1, HLA-A, HLA-C, HMGB1, HMGN5, HNRNPA0, HNRNPA1, HNRNPA1L2, HNRNPA2B1, HNRNPA3, HNRNPAB, HNRNPC, HNRNPF, HNRNPH1, HNRNPH2, HNRNPH3, HNRNPK, HNRNPR, HNRNPU, HNRNPUL1, HNRNPUL2, HOXA5, HOXC9, HP, HP1BP3, HRAS, HSD17B10, HSD17B11, HSD17B12, HSD17B4, HSP90AB1, HSP90B1, HSPA2, HSPA5, HSPA8, HSPA9, HSPB1, HSPD1, HSPE1, HSPH1, HYOU1, ICE1, IDH3A, IGF2R, IKBIP, ILF3, IMPDH2, INCENP, ING3, INO80, INTS1, INTS12, INTS4, INTS6, IPO7, IQGAP1, ITGA3, ITGA5, ITGA6, ITGAV, ITGB1, ITPR3, IWS1, JMJD1C, JUN, JUNB, JUND, JUP, KANSL1, KANSL3, KAT5, KATNA1, KCNAB2, KCTD18, KDM1A, KDM6A, KDSR, KHDRBS1, KHSRP, KIAA2013, KIF18A, KIF22, KIF23, KLF10, KLF4, KLF5, KMT2A, KMT2B, KMT2D, KMT5A, KNL1, KPNA2, KRI1, KRT1, KRT10, KRT13, KRT17, KRT18, KRT2, KRT7, KRT8, KTN1, L1CAM, L3MBTL2, LACTB, LAMB1, LAMB3, LAMC1, LAMP1, LAMP2, LANCL1, LARP4, LARP4B, LARP7, LAS1L, LASP1, LBR, LCN15, LCP1, LDB1, LDHA, LDHB, LDLR, LEMD3, LENG8, LGALS3BP, LIG3, LIMA1, LIN54, LMAN1, LMAN2, LMAN2L, LMNA, LMNB1, LMNB2, LMO7, LPCAT1, LRIF1, LRPAP1, LRPPRC, LSM10, LSM14A, LSM2, LSM8, LTF, LUC7L3, LUZP1, LY6K, MACF1, MACROH2A1, MAFG, MAFK, MAGED2, MAN1B1, MAP4, MAP7, MAP7D1, MAPRE1, MARCHF5, MARS1, MAT2A, MATR3, MBD3, MBD6, MBIP, MBNL1, MBTPS1, MCAM, MCM10, MCM2, MCM3, MCM3AP, MCM4, MCM7, MCRS1, MCTS1, MDC1, MDH2, MDN1, MECP2, MED1, MED13, MED13L, MED14, MED15, MED16, MED22, MED9, MEF2D, METAP2, METTL15, MGA, MGAT2, MGMT, MIDEAS, MIF, MISP, MKI67, MLEC, MLH1, MORC2, MORF4L2, MPG, MPO, MRE11, MRM3, MRPL19, MRPL33, MRPL41, MRPL46, MRPL47, MRPL50, MRPS11, MRPS22, MRPS23, MRPS27, MRPS34, MRPS9, MRRF, MSH6, MSI2, MSL1, MT-ND3, MTA1, MTDH, MUC1, MUC5B, MXI1, MYBBP1A, MYBL2, MYH10, MYH14, MYH9, MYL6B, MYO1G, MYO6, MYPN, NAPA, NAT10, NBN, NCBP1, NCLN, NCOA5, NCOR1, NCR3LG1, NCSTN, NDC1, NDUFAF2, NDUFB11, NDUFS1, NDUFS3, NELFB, NFIA, NFIB, NFIC, NFKB1, NFRKB, NFYA, NFYC, NKAP, NME1, NME2, NOC2L, NOL8, NOLC1, NOM1, NONO, NOP14, NOP2, NOP56, NOP58, NPEPPS, NPM1, NPTN, NR2C1, NR2C2, NR3C1, NRF1, NUCLEOLIN, NUDT16L1, NUFIP2, NUMA1, NUP107, NUP133, NUP153, NUP155, NUP160, NUP188, NUP205, NUP210, NUP214, NUP35, NUP42, NUP50, NUP54, NUP58, NUP62, NUP93, NUP98, NUSAP1, NXF1, OCIAD1, OGT, ORC2, ORC5, OSGEP, P3H1, P4HA2, PA2G4, PABPC1, PABPC4, PABPN1, PAF1, PALLD, PARK7, PAWR, PAXBP1, PAXX, PBRM1, PBX2, PBXIP1, PCBP1, PCMT1, PCNA, PCNP, PDCD11, PDCD6IP, PDHA1, PDIA3, PDIA4, PDLIM1, PDLIM5, PDLIM7, PDS5A, PEBP1, PELO, PELP1, PGD, PGK1, PGLS, PHB1, PHB2, PHC3, PHF12, PHF21A, PHF6, PHF8, PHGDH, PICALM, PIGS, PINX1, PKM, PKP2, PLAUR, PLEC, PLIN3, PLK1, PLOD1, PLOD2, PLOD3, PLRG1, PLS3, PMPCA, PMPCB, PNN, PNO1, POGLUT1, POGLUT2, POGZ, POLDIP3, POLR1B, POLR2B, POM121, PON2, POP1, POP5, POU2F1, PPIA, PPIB, PPIE, PPP1R10, PPP1R12A, PPP1R18, PPP1R8, PPP2R1A, PPP3CA, PPT1, PQBP1, PRDM1, PRDM2, PRDX1, PRDX2, PRKDC, PRPF19, PRPF3, PRPF4, PRPF6, PRPF8, PRPS1, PRR14, PRRC1, PRRC2A, PRRC2C, PRSS3, PSAP, PSIP1, PSMA1, PSMA4, PSMA5, PSMA7, PSMB1, PSMB4, PSMC4, PSMD14, PSMD2, PSMD3, PSMD8, PSMG1, PSPC1, PTBP1, PTGFRN, PTTG1IP, PUM1, PUM3, PWP2, PYCR1, QKI, QSER1, RAB11B, RAB2A, RAB5C, RAB5IF, RAB6A, RAB7A, RAC2, RACGAP1, RACK1, RAD18, RAD23B, RAI1, RANBP1, RANBP2, RANGAP1, RARS2, RBBP4, RBBP6, RBM10, RBM14, RBM15, RBM15B, RBM22, RBM25, RBM26, RBM27, RBM4, RBM47, RBM7, RBMS2, RBMX, RBPJ, RCC1, RCC2, RCN1, RCOR1, RDX, RECQL, REEP4, RFC1, RFC4, RFX1, RFX5, RIF1, RMDN1, RNF2, RNF20, RNPS1, RPA1, RPF1, RPL18, RPL18A, RPL19, RPL23A, RPL29, RPL32, RPL4, RPL8, RPL9, RPLP0, RPLP2, RPN1, RPN2, RPP25, RPRD1A, RPRD2, RPS12, RPS16, RPS2, RPS27A, RPS4X, RPS6, RPS6KA1, RRBP1, RREB1, RRP12, RRP1B, RRP8, RRS1, RSBN1L, RSL1D1, RTCB, RTN4, RUNX1, RUNX2, RUNX3, RUVBL2, SAFB2, SAMD1, SAMM50, SAP130, SAP18, SAP30BP, SARNP, SARS1, SART1, SBSN, SCAF11, SCAF4, SCARB2, SCML2, SCPEP1, SCYL2, SDF2L1, SDHA, SEC13, SEC22B, SEC23A, SEC23IP, SEC24B, SEC24C, SEC31A, SEC61B, SEC62, SEC63, SEPTIN11, SEPTIN7, SEPTIN9, SERBP1, SERPINA1, SERPINB3, SERPINB5, SERPINE2, SERPINH1, SESN2, SET, SETD1A, SF1, SF3A1, SF3A2, SF3B1, SF3B3, SFN, SFPQ, SFXN1, SGF29, SGSH, SIN3A, SIRT7, SIX4, SKI, SLAIN2, SLC16A3, SLC1A5, SLC25A11, SLC25A12, SLC25A13, SLC25A6, SLC27A2, SLC29A1, SLC2A1, SLC35E1, SLC39A7, SLC44A2, SLC7A11, SLFN5, SLTM, SLU7, SLX9, SMARCA2, SMARCA4, SMARCB1, SMARCC1, SMARCD1, SMARCD2, SMC1A, SMCHD1, SMNDC1, SNAI1, SND1, SNRNP200, SNRNP70, SNRPA, SNRPA1, SNRPB, SNRPB2, SNRPD2, SNW1, SOAT1, SON, SORBS2, SP1, SP2, SP3, SPATS2, SPATS2L, SPCS2, SPEN, SPOP, SPPL2B, SPTAN1, SPTBN1, SRBD1, SRCAP, SRF, SRFBP1, SRP14, SRP54, SRPRA, SRPRB, SRRM2, SRRT, SRSF10, SRSF11, SRSF5, SRSF6, SRSF7, SSBP1, SSBP3, SSR1, SSRP1, ST13, ST3GAL4, STAT3, STIM1, STRAP, STT3A, STT3B, SUB1, SUDS3, SUGP1, SUGP2, SUN1, SUN2, SUPT16H, SUPT20H, SURF1, SUZ12, SYMPK, SYN3, SYPL1, TAF12, TAF4, TAF4B, TAF5, TAF6, TAF7, TAF8, TAF9, TAF9B, TAGLN2, TARDBP, TASOR2, TAX1BP3, TBL1X, TBL3, TBP, TCF12, TCOF1, TDRD15, TEAD1, TEFM, TERF2IP, TEX10, TFAM, TFG, TFRC, THAP11, THOC2, THOC3, THOC5, THOC6, THRAP3, THUMPD1, THYN1, TIAL1, TIMM21, TIMM23, TIMM44, TJP1, TK1, TKT, TMCO1, TMED4, TMEM106B, TMEM109, TMEM165, TMEM209, TMEM231, TMEM245, TMOD3, TMPO, TMTC3, TNPO1, TNRC18, TNS1, TOE1, TOMM40, TOP1, TOP2A, TOP2B, TOR1AIP1, TOX4, TP53BP1, TPD52, TPD52L2, TPI1, TPM4, TPR, TRIM28, TRIOBP, TRIP12, TRIP13, TRMT10C, TRPS1, TRRAP, TSPAN3, TTC1, TUBA1B, TUBA1C, TUBA4A, TUBB, TUBB2B, TUBB3, TUBB4B, TUSC3, TWF2, TWIST2, TXNDC5, TXNL4A, TYMP, U2SURP, UBA52, UBAP2, UBAP2L, UBN1, UBN2, UBQLN2, UBR5, UBTF, UQCRC2, UQCRFS1, URB1, USF2, USP14, USP39, USP7, UTP18, VAPA, VAPB, VARS1, VCP, VDAC1, VDAC2, VDAC3, VEZF1, VIM, VTA1, VTI1B, VTN, WARS2, WBP11, WDR33, WDR36, WDR43, WDR5, WIPF2, WIZ, WNK1, XPC, XPO1, XRCC1, XRCC6, XXYLT1, YAF2, YARS1, YARS2, YBX1, YBX3, YEATS2, YIF1B, YME1L1, YTHDC1, YTHDF2, YTHDF3, YWHAQ, YWHAZ, YY1, ZBTB11, ZBTB21, ZBTB48, ZBTB7A, ZC3H11A, ZC3H14, ZC3HAV1, ZFC3H1, ZFR, ZFX, ZHX1, ZHX2, ZHX3, ZMYM3, ZMYND8, ZNF148, ZNF207, ZNF281, ZNF326, ZNF362, ZNF384, ZNF512, ZNF512B, ZNF592, ZNF609, ZNF638, ZNF687, ZZZ3

Column: 41598_2025_7074_MOESM1_ESM.xlsx-S6-Gene
Genes (1346): AAAS, ABHD14B, ACIN1, ACP1, ACSL3, ACTL6A, ACTR8, ACYP2, ADAR, ADNP, AFG2B, AHCTF1, AK6, AKAP8, AKAP8L, ALDOC, ALKBH2, ALYREF, AMMECR1, AMZ2, ANAPC10, ANAPC15, ANAPC5, ANKRD17, ANLN, ANP32A, ANP32B, ANP32E, ANXA11, ANXA5, APEX1, API5, APOBEC3B, APTX, AQR, ARB2A, ARGLU1, ARID2, ARID4A, ARIH1, ARL6IP6, ARNT, ARPC2, ARPC3, ASF1A, ASH2L, ASXL2, ATAD1, ATAD2, ATAD5, ATF1, ATF6B, ATM, ATP6V1C1, ATP6V1G1, ATXN1, AUP1, AURKB, BACC1, BAG1, BANF1, BANP, BAP1, BAZ1B, BBX, BCCIP, BCL2L2, BCL7A, BCL7B, BCL7C, BCLAF1, BCOR, BHLHE40, BICRAL, BKGD, BLM, BMAL1, BMI1, BOD1L1, BOP1, BPNT1, BPTF, BRD3, BRD8, BRK1, BRMS1L, BTAF1, BUB3, BUD23, BUD31, C18orf21, C19orf47, C19orf53, C1D, C1orf174, C1orf35, C2orf42, C8orf33, C8orf82, C9orf78, CAPG, CARM1, CBLL1, CBR1, CBX1, CBX2, CBX3, CBX4, CBX5, CBX8, CCAR1, CCAR2, CCDC12, CCDC127, CCDC59, CCDC77, CCNC, CCNH, CCNK, CD2BP2, CD70, CDC27, CDC40, CDC5L, CDC73, CDCA2, CDCA5, CDCA7L, CDCA8, CDIPT, CDK2, CDK2AP1, CDK5, CDK7, CDK8, CDK9, CDKN2AIP, CDYL, CEBPB, CELF1, CENATAC, CENPB, CENPF, CENPV, CFAP20, CGGBP1, CHAF1A, CHAF1B, CHAMP1, CHD3, CHD4, CHEK1, CHLSN, CHRAC1, CHTOP, CIRBP, CLDND1, CLN3, CLOCK, CMPK1, CMSS1, CNBP, CNOT11, COIL, COPS3, COPS4, COPS5, COPS6, COPS7A, COPS8, CPA4, CPNE1, CPS1, CPSF1, CPSF2, CPSF4, CPSF6, CPSF7, CREB1, CREB5, CRIP2, CSE1L, CSNK1D, CSNK2A1, CSTF1, CSTF2, CSTF3, CTBP1, CTBP2, CTCF, CTDSPL2, CTNNBL1, CTR9, CUL1, CUL4A, CUL4B, CWC15, CWC25, CXXC1, CXXC5, CYRIB, DAZAP1, DCAF13, DCAF7, DCAKD, DCPS, DCTN5, DCUN1D1, DCUN1D5, DDB1, DDX1, DDX10, DDX17, DDX19A, DDX19B, DDX20, DDX23, DDX27, DDX31, DDX39A, DDX39B, DDX41, DDX42, DDX47, DDX5, DDX50, DDX51, DDX52, DDX55, DDX56, DEF6, DEK, DHX15, DHX33, DHX36, DHX37, DHX40, DHX8, DHX9, DIDO1, DIMT1, DKC1, DLST, DLX1, DMAP1, DNAJB1, DNAJB4, DNAJB6, DNAJC17, DNAJC25, DNAJC7, DNAJC8, DNAJC9, DNMT1, DNPH1, DNTTIP2, DPCD, DPF2, DPY30, DR1, DRG1, DSN1, DUSP11, DUSP23, DUT, DYNLT1, E2F6, EBNA1BP2, EED, EEF1D, EFTUD2, EGR1, EHMT1, EIF3L, EIF4A3, EIF6, ELAVL1, ELF1, ELF2, ELK1, ELK3, ELL, EMD, EME1, EMG1, EMSY, ENSA, EP300, EP400, EPC1, EPC2, EPOP, ERCC1, ERCC2, ERCC3, ERGIC1, ERH, ETV3, EWSR1, EXOSC1, EXOSC10, EXOSC2, EXOSC3, EXOSC5, EXOSC7, EXOSC9, EYA1, EYA3, EZH2, FAM32A, FAM50A, FAM76B, FANCD2, FANCI, FANCL, FARSB, FBL, FBXL18, FBXL6, FBXO11, FCF1, FEN1, FGF2, FIP1L1, FIZ1, FKBP5, FLYWCH1, FLYWCH2, FOS, FOSL2, FOXA1, FOXC1, FOXC2, FOXF2, FOXK1, FOXK2, FOXL2, FOXP1, FOXP4, FTSJ3, FUBP1, FUBP3, FUS, FYRD1, FYTTD1, GABPA, GAPDHS, GAR1, GATA2, GATAD1, GATAD2A, GATAD2B, GDPD3, GEMIN2, GET3, GLE1, GLYR1, GNL2, GNL3, GNL3L, GPATCH11, GPKOW, GPS1, GPS2, GRB2, GRWD1, GSK3A, GSK3B, GSS, GTF2B, GTF2E2, GTF2F2, GTF2H2, GTF2H3, GTF2H4, GTF2I, GTF2IRD1, GTF3C1, GTF3C2, GTF3C3, GTF3C4, GTF3C5, GTPBP4, H1-0, H1-1, H1-10, H1-2, H1-4, H1-5, HAT1, HCFC1, HCFC2, HDAC1, HDAC2, HDAC3, HDGF, HDGFL3, HDIP1, HEATR1, HEATR3, HELLS, HIRA, HIVEP1, HLTF, HMCES, HMG20B, HMGA1, HMGB1, HMGB2, HMGB3, HMGN1, HMGN2, HMGN3, HMGN4, HMGN5, HMGXB4, HNRNPA0, HNRNPA1, HNRNPA1L2, HNRNPA2B1, HNRNPA3, HNRNPAB, HNRNPC, HNRNPD, HNRNPDL, HNRNPF, HNRNPH1, HNRNPH2, HNRNPH3, HNRNPK, HNRNPL, HNRNPLL, HNRNPM, HNRNPR, HNRNPU, HNRNPUL1, HNRNPUL2, HOXC9, HP1BP3, HPSE, HSPA8, HUS1, HYPK, ICE1, IER2, IFI16, IK, ILF2, IMP3, IMP4, IMPA2, ING1, ING2, ING3, INIP, INO80, INO80B, INO80C, INO80E, INTS1, INTS13, INTS15, INTS3, INTS4, INTS5, INTS6, INTS7, INTS9, IPO5, IPO8, ISG20L2, ISY1, IWS1, JMJD1C, JUNB, JUND, KANSL1, KANSL3, KAT2B, KAT5, KAT6B, KAT7, KAT8, KCTD1, KDM1A, KDM1B, KDM2A, KDM2B, KDM5A, KDM6A, KHDRBS1, KHSRP, KIF22, KIF23, KIN, KLF16, KLF3, KLF4, KLF5, KMT2A, KMT2B, KMT5A, KNL1, KNOP1, KPNA1, KPNA2, KPNA4, KPNB1, KRI1, KRR1, KRT77, L1CAM, L3MBTL2, LAS1L, LBR, LDB1, LEMD2, LEMD3, LENG8, LEO1, LIG3, LIN37, LIN9, LLPH, LMNA, LMNB1, LMNB2, LRIF1, LRRC41, LRWD1, LSM10, LSM11, LSM2, LSM3, LSM7, LSM8, LUC7L, LUC7L2, LUC7L3, LYAR, LYRM4, MACROH2A1, MAD2L1, MAD2L2, MAEA, MAFF, MAFK, MAGOH, MAK16, MAP2K6, MAPK3, MAT2A, MATR3, MAX, MAZ, MBD1, MBD2, MBD3, MBD4, MBNL1, MBTD1, MCM10, MCM2, MCM3, MCM4, MCM5, MCM6, MCM7, MCRS1, MDC1, ME1, MEAF6, MECP2, MED1, MED10, MED11, MED12, MED13, MED14, MED15, MED16, MED17, MED18, MED19, MED21, MED22, MED23, MED25, MED26, MED27, MED28, MED29, MED30, MED31, MED4, MED6, MED7, MED8, MED9, MEF2D, MEN1, METTL1, MFAP1, MGA, MGMT, MGST3, MIDEAS, MKI67, MLH1, MLX, MNAT1, MORF4L1, MORF4L2, MPG, MPHOSPH10, MPHOSPH6, MPHOSPH8, MRE11, MRGBP, MRTO4, MSH2, MSH3, MSH6, MSL1, MSL3, MTA1, MTA2, MTA3, MTBP, MTREX, MUS81, MXI1, MYADM, MYBBP1A, MYBL2, MYC, MYO1C, MYO6, MYPN, NAA40, NAA50, NABP2, NACC1, NAMPT, NANS, NAP1L4, NAT10, NAV2, NAXE, NBN, NCAPG2, NCBP2, NCBP3, NCOR1, NDC1, NEK7, NELFB, NELFE, NEMP1, NFAT5, NFIA, NFIB, NFIC, NFIL3, NFKB1, NFRKB, NFYA, NFYB, NFYC, NHEJ1, NIFK, NIP7, NKRF, NLE1, NMD3, NMNAT1, NOC3L, NOC4L, NOL10, NOL11, NOL6, NOL8, NOL9, NOLC1, NOM1, NONO, NOP10, NOP14, NOP16, NOP2, NOP53, NOP56, NOP58, NOP9, NOSIP, NPM1, NR1H2, NR2C1, NR2C2, NR2F2, NR2F6, NR4A1, NRF1, NRM, NSA2, NSFL1C, NSL1, NSMCE1, NSMCE2, NSUN5, NT5DC1, NTMT1, NUCKS1, NUCLEOLIN, NUDT16, NUDT21, NUF2, NUFIP1, NUFIP2, NUMA1, NUP107, NUP133, NUP153, NUP155, NUP188, NUP35, NUP37, NUP42, NUP43, NUP50, NUP54, NUP62, NUP85, NUP88, NUSAP1, NXF1, NXT1, OARD1, OGFOD3, OGG1, OGT, ORC1, ORC2, ORC3, ORC4, ORC5, ORC6, OSGEP, OVCA2, PABPN1, PAF1, PAK1IP1, PARP1, PATZ1, PAXBP1, PAXX, PBRM1, PBX1, PBX2, PBXIP1, PCBP1, PCGF1, PCID2, PCNA, PCNP, PCYT1A, PDCD11, PDS5A, PDXK, PELO, PELP1, PGAM1, PGLS, PGP, PHC2, PHC3, PHF10, PHF12, PHF2, PHF20, PHF20L1, PHF21A, PHF5A, PHF6, PHF8, PIN1, PIN4, PITX1, PKP1, PLRG1, PM20D2, PML, PMM2, PNKP, PNN, PNO1, POGLUT2, POGZ, POLD2, POLDIP3, POLE3, POLE4, POLR1B, POLR1C, POLR1E, POLR1F, POLR2C, POLR2E, POLR2G, POLR2H, POLR2L, POM121, POP1, POP4, POP5, POP7, POU2F1, PPHLN1, PPIE, PPIL1, PPIL3, PPP1CB, PPP1R10, PPP1R8, PPP4C, PQBP1, PRDM1, PRIM2, PRKDC, PRMT1, PRP4K, PRPF18, PRPF19, PRPF3, PRPF31, PRPF38A, PRPF4, PRPF6, PRPF8, PRR14, PSIP1, PSMA1, PSMA6, PSMB1, PSMB2, PSMB4, PSMB7, PSMC3IP, PSMD13, PSMD14, PSMD3, PSMD4, PSMD7, PSME2, PSME3, PSMG2, PSPC1, PTBP1, PTBP2, PTBP3, PTMA, PTMS, PTPA, PTPN2, PTTG1IP, PUF60, PUM3, PURB, PWP2, PWWP2A, QKI, QSER1, RAB5A, RAB8A, RAB9A, RACGAP1, RACK1, RAD18, RAD21, RAD23B, RAD51, RAD51AP1, RAE1, RAI1, RALY, RAN, RANBP2, RANGAP1, RAVER1, RBBP4, RBBP5, RBBP6, RBBP7, RBFOX2, RBIS, RBM10, RBM14, RBM15, RBM15B, RBM17, RBM19, RBM22, RBM25, RBM26, RBM27, RBM28, RBM3, RBM34, RBM39, RBM4, RBM42, RBM45, RBM4B, RBM7, RBM8A, RBMX, RBMX2, RBMXL1, RBPJ, RBX1, RCC1, RCL1, RCOR1, RCOR3, RDH14, RECQL, RECQL5, REPIN1, REXO4, RFC1, RFC2, RFC3, RFC4, RFC5, RFX1, RFX5, RIF1, RING1, RIOX1, RIOX2, RMI1, RMI2, RMP64, RNASEH2B, RNF2, RNF20, RNGTT, RNMT, RNPS1, RPA1, RPA2, RPF1, RPF2, RPIA, RPL18A, RPL22, RPL27, RPL7A, RPP25, RPP30, RPP38, RPP40, RPRD1B, RPRD2, RPS19, RPUSD3, RREB1, RRP12, RRP36, RRP7A, RRP9, RRS1, RSBN1L, RSL24D1, RSRC1, RTCA, RTCB, RTF2, RTRAF, RUNX1, RUNX2, RUNX3, RXRB, RYBP, S100A4, S100P, SAFB, SAFB2, SAP130, SAP18, SAP30, SAP30BP, SAP30L, SARNP, SART1, SCAF11, SCAF4, SDAD1, SEC11A, SEC13, SEC24B, SELENBP1, SELENOH, SENP1, SENP3, SEPHS1, SERF2, SERPINB8, SET, SETD1A, SETMAR, SF1, SF3A1, SF3A2, SF3A3, SF3B1, SF3B2, SF3B3, SF3B4, SF3B5, SF3B6, SFPQ, SGF29, SGTA, SH3BGRL3, SHCBP1, SIN3A, SIN3B, SINHCAF, SIRT6, SIRT7, SIX2, SKP1, SLC1A3, SLC25A12, SLC3A2, SLFN5, SLTM, SLU7, SLX9, SMARCA1, SMARCA4, SMARCA5, SMARCB1, SMARCC1, SMARCC2, SMARCD1, SMARCD2, SMARCD3, SMARCE1, SMC1A, SMCHD1, SMNDC1, SMPD4, SMS, SMYD3, SNAI1, SNIP1, SNRNP200, SNRNP27, SNRNP40, SNRNP70, SNRPA, SNRPA1, SNRPB, SNRPB2, SNRPC, SNRPD3, SNW1, SON, SP1, SP2, SP3, SPAST, SPC24, SPEN, SPIN1, SPPL2B, SPRYD4, SPTY2D1, SRCAP, SRFBP1, SRM, SRP14, SRRM2, SRRT, SRSF1, SRSF10, SRSF11, SRSF2, SRSF3, SRSF4, SRSF5, SRSF6, SRSF7, SRSF9, SSB, SSBP3, STAMBP, STAU2, STEAP4, STEEP1, STK26, SUB1, SUGP1, SUGP2, SUMO3, SUN1, SUN2, SUPT16H, SUPT20H, SUPT3H, SUPT7L, SURF6, SUZ12, SYF2, SYMPK, SYNCRIP, TADA1, TADA2A, TADA2B, TADA3, TAF1, TAF10, TAF11, TAF13, TAF15, TAF3, TAF4, TAF4B, TAF5, TAF5L, TAF6, TAF6L, TAF7, TAF8, TAF9, TAF9B, TARDBP, TASOR2, TAX1BP3, TBL1X, TBL1XR1, TBL3, TBP, TBPL1, TBX3, TCEA1, TCEANC2, TCERG1, TCF7L2, TCOF1, TDP2, TEAD1, TERF2, TERF2IP, TEX10, TFAP2A, TFAP2C, TFDP1, TFIP11, TFPT, TGIF1, THAP11, THAP3, THOC1, THOC2, THOC3, THOC5, THOC6, THRAP3, THY1, THYN1, TIA1, TIAL1, TKT, TMA16, TMEM201, TMEM209, TMEM50B, TMEM69, TMPO, TMUB1, TNPO1, TOE1, TOP1, TOP2A, TOP2B, TOR1AIP1, TOR1B, TOX4, TP53BP1, TPBG, TPI1, TPR, TPX2, TRA2A, TRA2B, TRAF4, TRIM27, TRIM28, TRIP12, TRIP13, TRIR, TRMT1L, TRPS1, TRRAP, TSLIG2, TSLIG3B, TSPAN13, TSPYL1, TSR1, TTF1, TWIST2, TXNL4A, TXNRD1, U2AF1, U2AF2, U2SURP, UBA1, UBE2E1, UBE2E2, UBE2I, UBE2M, UBE2N, UBE2T, UBE2V1, UBE2V2, UBFD1, UBLCP1, UBN1, UBN2, UBR5, UBTF, UCK2, UGDH, UHRF1, URB1, URB2, USF1, USF2, USP22, USP3, USP36, USP39, USP7, UTP11, UTP14A, UTP18, UTP20, UTP23, UTP3, UTP4, UTP6, VEZF1, VPS72, VRK1, WAPL, WBP11, WDR13, WDR18, WDR25, WDR3, WDR33, WDR36, WDR46, WDR5, WDR55, WDR5B, WDR74, WDR76, WDR82, WIZ, WTAP, XAB2, XPC, XPO1, XPO5, XRCC1, XRCC5, XRCC6, XRN2, YAF2, YBEY, YEATS2, YEATS4, YJU2, YTHDC1, YY1, ZBTB11, ZBTB21, ZBTB24, ZBTB35, ZBTB43, ZBTB7A, ZBTB9, ZC3H11A, ZC3H14, ZC3H18, ZC3H8, ZC3HC1, ZCCHC9, ZFC3H1, ZFP64, ZFP91, ZFR, ZFX, ZHX1, ZHX2, ZHX3, ZKSCAN1, ZKSCAN8, ZMYM3, ZMYND11, ZMYND8, ZNF143, ZNF146, ZNF148, ZNF174, ZNF207, ZNF24, ZNF281, ZNF326, ZNF346, ZNF362, ZNF384, ZNF444, ZNF512, ZNF512B, ZNF524, ZNF579, ZNF592, ZNF593, ZNF609, ZNF638, ZNF639, ZNF668, ZNF687, ZNF740, ZNF768, ZNF787, ZNHIT1, ZRANB2, ZSCAN25, ZSCAN26, ZZZ3

Column: 41598_2025_7074_MOESM1_ESM.xlsx-S6-Gene_1
Genes (1275): AAAS, ABHD14B, ACIN1, ACP1, ACSL3, ACTL6A, ACTR8, ACYP2, ADAR, ADNP, AFG2B, AHCTF1, AK6, AKAP8, AKAP8L, ALDOC, ALYREF, AMMECR1, AMZ2, ANAPC10, ANLN, ANP32A, ANP32B, ANP32E, ANXA11, ANXA5, APEX1, API5, APOBEC3B, APTX, AQR, ARB2A, ARGLU1, ARID2, ARID4A, ARIH1, ARL6IP6, ARNT, ARPC2, ARPC3, ASF1A, ASH2L, ASXL2, ATAD1, ATAD2, ATAD5, ATF1, ATP6V1C1, ATP6V1G1, AUP1, AURKB, BACC1, BAG1, BANF1, BANP, BAP1, BAZ1B, BBX, BCCIP, BCL2L2, BCL7B, BCL7C, BCLAF1, BCOR, BHLHE40, BICRAL, BKGD, BLM, BMAL1, BMI1, BOD1L1, BOP1, BPNT1, BPTF, BRD3, BRD8, BRK1, BRMS1L, BUB3, BUD23, BUD31, C18orf21, C19orf47, C19orf53, C1D, C1orf174, C1orf35, C8orf33, C8orf82, C9orf78, CAPG, CBLL1, CBR1, CBX1, CBX2, CBX3, CBX4, CBX5, CBX8, CCAR1, CCAR2, CCDC12, CCDC127, CCDC59, CCDC77, CCNC, CCNH, CCNK, CD2BP2, CD70, CDC27, CDC40, CDC5L, CDC73, CDCA2, CDCA5, CDCA7L, CDCA8, CDIPT, CDK2, CDK2AP1, CDK5, CDK7, CDK8, CDK9, CDKN2AIP, CDYL, CEBPB, CELF1, CENATAC, CENPF, CENPV, CFAP20, CGGBP1, CHAF1A, CHAF1B, CHAMP1, CHD3, CHD4, CHEK1, CHLSN, CHRAC1, CHTOP, CIRBP, CLOCK, CMPK1, CMSS1, CNBP, CNOT11, COIL, COPS3, COPS4, COPS5, COPS6, COPS7A, COPS8, CPA4, CPS1, CPSF1, CPSF2, CPSF4, CPSF6, CPSF7, CREB1, CREB5, CRIP2, CSE1L, CSNK1D, CSNK2A1, CSTF1, CSTF2, CSTF3, CTBP1, CTBP2, CTCF, CTDSPL2, CTNNBL1, CTR9, CUL1, CUL4A, CUL4B, CWC15, CWC25, CXXC1, CXXC5, CYRIB, DAZAP1, DCAF13, DCAF7, DCAKD, DCPS, DCTN5, DCUN1D1, DCUN1D5, DDB1, DDX1, DDX10, DDX17, DDX19A, DDX19B, DDX20, DDX23, DDX27, DDX31, DDX39A, DDX39B, DDX41, DDX42, DDX47, DDX5, DDX50, DDX51, DDX52, DDX55, DDX56, DEF6, DEK, DHX15, DHX33, DHX36, DHX37, DHX40, DHX8, DHX9, DIDO1, DIMT1, DKC1, DLST, DLX1, DMAP1, DNAJB1, DNAJB4, DNAJB6, DNAJC17, DNAJC25, DNAJC7, DNAJC8, DNAJC9, DNMT1, DNPH1, DNTTIP2, DPCD, DPF2, DPY30, DR1, DRG1, DSN1, DUSP11, DUSP23, DUT, DYNLT1, E2F6, EBNA1BP2, EED, EEF1D, EFTUD2, EGR1, EHMT1, EIF3L, EIF4A3, EIF6, ELAVL1, ELF1, ELF2, ELK1, ELK3, EMD, EME1, EMG1, EMSY, ENSA, EP400, EPC1, EPOP, ERCC1, ERCC3, ERGIC1, ERH, ETV3, EWSR1, EXOSC1, EXOSC10, EXOSC2, EXOSC3, EXOSC5, EXOSC7, EXOSC9, EYA1, EZH2, FAM32A, FAM50A, FAM76B, FANCD2, FANCL, FARSB, FBL, FBXL18, FBXL6, FBXO11, FCF1, FEN1, FGF2, FIP1L1, FIZ1, FKBP5, FLYWCH1, FLYWCH2, FOS, FOSL2, FOXA1, FOXC1, FOXC2, FOXF2, FOXK1, FOXK2, FOXL2, FOXP1, FOXP4, FTSJ3, FUBP1, FUBP3, FUS, FYRD1, FYTTD1, GABPA, GAPDHS, GAR1, GATA2, GATAD1, GATAD2A, GATAD2B, GDPD3, GEMIN2, GET3, GLE1, GLYR1, GNL2, GNL3, GNL3L, GPATCH11, GPKOW, GPS1, GRB2, GRWD1, GSK3A, GSK3B, GSS, GTF2B, GTF2E2, GTF2F2, GTF2H2, GTF2H3, GTF2H4, GTF2I, GTF2IRD1, GTF3C1, GTF3C2, GTF3C3, GTF3C4, GTF3C5, GTPBP4, H1-0, H1-1, H1-10, H1-2, H1-4, H1-5, HAT1, HCFC1, HCFC2, HDAC1, HDAC2, HDAC3, HDGF, HDGFL3, HDIP1, HEATR1, HEATR3, HELLS, HIRA, HLTF, HMCES, HMG20B, HMGA1, HMGB1, HMGB2, HMGB3, HMGN1, HMGN2, HMGN3, HMGN4, HMGN5, HMGXB4, HNRNPA0, HNRNPA1, HNRNPA1L2, HNRNPA2B1, HNRNPA3, HNRNPAB, HNRNPC, HNRNPD, HNRNPDL, HNRNPF, HNRNPH1, HNRNPH2, HNRNPH3, HNRNPK, HNRNPL, HNRNPLL, HNRNPM, HNRNPR, HNRNPU, HNRNPUL1, HNRNPUL2, HOXC9, HP1BP3, HSPA8, HUS1, HYPK, IFI16, IK, ILF2, IMP3, IMP4, IMPA2, ING1, INO80, INO80B, INO80C, INO80E, INTS1, INTS13, INTS15, INTS4, INTS5, INTS6, INTS7, INTS9, IPO5, IPO8, ISG20L2, ISY1, IWS1, JUNB, JUND, KANSL1, KAT5, KAT6B, KAT7, KAT8, KCTD1, KDM1A, KDM1B, KDM2A, KDM2B, KDM5A, KHDRBS1, KHSRP, KIF22, KIF23, KIN, KLF16, KLF3, KLF4, KLF5, KMT2A, KMT2B, KMT5A, KNL1, KNOP1, KPNA1, KPNA2, KPNA4, KPNB1, KRI1, KRR1, KRT77, L3MBTL2, LAS1L, LBR, LDB1, LEMD2, LEMD3, LENG8, LEO1, LIG3, LIN37, LIN9, LLPH, LMNA, LMNB1, LMNB2, LRIF1, LRWD1, LSM10, LSM11, LSM2, LSM3, LSM7, LSM8, LUC7L, LUC7L2, LUC7L3, LYAR, LYRM4, MACROH2A1, MAD2L1, MAD2L2, MAEA, MAFF, MAFK, MAGOH, MAK16, MAP2K6, MAPK3, MAT2A, MATR3, MAX, MAZ, MBD1, MBD2, MBD3, MBD4, MBNL1, MBTD1, MCM10, MCM2, MCM3, MCM4, MCM5, MCM6, MCM7, MCRS1, MDC1, MEAF6, MECP2, MED1, MED10, MED11, MED12, MED14, MED15, MED16, MED17, MED18, MED19, MED21, MED22, MED23, MED25, MED27, MED28, MED29, MED30, MED31, MED4, MED6, MED7, MED8, MEF2D, MEN1, METTL1, MFAP1, MGA, MGMT, MGST3, MIDEAS, MKI67, MLH1, MLX, MNAT1, MORF4L1, MORF4L2, MPG, MPHOSPH10, MPHOSPH8, MRE11, MRGBP, MRTO4, MSH2, MSH3, MSH6, MSL1, MSL3, MTA1, MTA2, MTA3, MTREX, MUS81, MXI1, MYADM, MYBBP1A, MYC, MYO1C, MYPN, NAA40, NAA50, NABP2, NACC1, NAMPT, NANS, NAP1L4, NAT10, NAV2, NAXE, NBN, NCBP2, NCBP3, NEK7, NELFB, NELFE, NFAT5, NFIA, NFIB, NFIC, NFIL3, NFKB1, NFRKB, NFYA, NFYB, NFYC, NHEJ1, NIFK, NIP7, NKRF, NLE1, NMD3, NMNAT1, NOC3L, NOC4L, NOL10, NOL11, NOL6, NOL8, NOL9, NOLC1, NOM1, NONO, NOP10, NOP14, NOP16, NOP2, NOP53, NOP56, NOP58, NOP9, NOSIP, NPM1, NR2C1, NR2C2, NR2F2, NR2F6, NR4A1, NRF1, NRM, NSA2, NSFL1C, NSL1, NSMCE1, NSMCE2, NSUN5, NT5DC1, NTMT1, NUCKS1, NUCLEOLIN, NUDT16, NUDT21, NUF2, NUFIP1, NUFIP2, NUMA1, NUP107, NUP133, NUP153, NUP155, NUP188, NUP35, NUP37, NUP42, NUP43, NUP50, NUP54, NUP62, NUP85, NUP88, NUSAP1, NXF1, NXT1, OARD1, OGFOD3, OGG1, OGT, ORC1, ORC2, ORC3, ORC4, ORC5, ORC6, OSGEP, OVCA2, PABPN1, PAF1, PAK1IP1, PARP1, PATZ1, PAXBP1, PAXX, PBRM1, PBX1, PBX2, PCBP1, PCGF1, PCID2, PCNA, PCNP, PCYT1A, PDCD11, PDS5A, PDXK, PELO, PELP1, PGAM1, PGLS, PGP, PHC2, PHC3, PHF10, PHF2, PHF20, PHF20L1, PHF21A, PHF5A, PHF6, PHF8, PIN1, PIN4, PITX1, PKP1, PLRG1, PM20D2, PML, PMM2, PNKP, PNN, PNO1, POGZ, POLD2, POLDIP3, POLE3, POLE4, POLR1B, POLR1C, POLR1E, POLR1F, POLR2C, POLR2E, POLR2G, POLR2H, POLR2L, POM121, POP1, POP4, POP5, POP7, POU2F1, PPHLN1, PPIE, PPIL1, PPIL3, PPP1CB, PPP1R10, PPP1R8, PPP4C, PQBP1, PRDM1, PRIM2, PRKDC, PRMT1, PRP4K, PRPF18, PRPF19, PRPF3, PRPF31, PRPF38A, PRPF4, PRPF6, PRPF8, PRR14, PSIP1, PSMA1, PSMA6, PSMB1, PSMB2, PSMB4, PSMB7, PSMC3IP, PSMD13, PSMD14, PSMD3, PSMD4, PSMD7, PSME2, PSME3, PSMG2, PSPC1, PTBP1, PTBP2, PTBP3, PTMA, PTMS, PTPA, PTPN2, PTTG1IP, PUF60, PUM3, PURB, PWP2, PWWP2A, QKI, RAB5A, RAB8A, RACGAP1, RACK1, RAD18, RAD21, RAD23B, RAD51, RAD51AP1, RAE1, RAI1, RALY, RAN, RANBP2, RANGAP1, RAVER1, RBBP4, RBBP5, RBBP6, RBBP7, RBFOX2, RBIS, RBM10, RBM14, RBM15, RBM15B, RBM17, RBM19, RBM22, RBM25, RBM26, RBM27, RBM28, RBM3, RBM34, RBM39, RBM4, RBM42, RBM45, RBM4B, RBM7, RBM8A, RBMX, RBMX2, RBMXL1, RBPJ, RBX1, RCC1, RCL1, RCOR1, RCOR3, RDH14, RECQL, RECQL5, REPIN1, REXO4, RFC1, RFC2, RFC3, RFC4, RFC5, RFX1, RFX5, RIF1, RING1, RIOX1, RIOX2, RMI1, RMI2, RMP64, RNASEH2B, RNF2, RNGTT, RNMT, RNPS1, RPA1, RPA2, RPF1, RPF2, RPIA, RPL18A, RPL22, RPL27, RPL7A, RPP25, RPP30, RPP38, RPP40, RPRD1B, RPRD2, RPS19, RPUSD3, RREB1, RRP12, RRP36, RRP7A, RRP9, RRS1, RSBN1L, RSL24D1, RSRC1, RTCA, RTCB, RTF2, RTRAF, RUNX1, RUNX2, RUNX3, RXRB, RYBP, S100A4, S100P, SAFB, SAFB2, SAP130, SAP18, SAP30, SAP30BP, SAP30L, SARNP, SART1, SCAF11, SCAF4, SDAD1, SEC11A, SEC13, SELENBP1, SELENOH, SENP1, SENP3, SEPHS1, SERF2, SERPINB8, SET, SETD1A, SETMAR, SF1, SF3A1, SF3A2, SF3A3, SF3B1, SF3B2, SF3B3, SF3B4, SF3B5, SF3B6, SFPQ, SGF29, SGTA, SH3BGRL3, SHCBP1, SIN3A, SINHCAF, SIRT6, SIRT7, SIX2, SKP1, SLC1A3, SLC25A12, SLC3A2, SLFN5, SLTM, SLU7, SLX9, SMARCA1, SMARCA4, SMARCA5, SMARCB1, SMARCC1, SMARCC2, SMARCD1, SMARCD2, SMARCD3, SMARCE1, SMC1A, SMCHD1, SMNDC1, SMPD4, SMS, SMYD3, SNAI1, SNIP1, SNRNP200, SNRNP27, SNRNP40, SNRNP70, SNRPA, SNRPA1, SNRPB, SNRPB2, SNRPC, SNRPD3, SNW1, SON, SP1, SP2, SP3, SPAST, SPC24, SPEN, SPIN1, SPRYD4, SPTY2D1, SRCAP, SRFBP1, SRM, SRP14, SRRM2, SRRT, SRSF1, SRSF10, SRSF11, SRSF2, SRSF3, SRSF4, SRSF5, SRSF6, SRSF7, SRSF9, SSB, SSBP3, STAMBP, STAU2, STEAP4, STEEP1, STK26, SUB1, SUGP1, SUGP2, SUMO3, SUN1, SUN2, SUPT16H, SUPT20H, SUPT3H, SUPT7L, SURF6, SUZ12, SYF2, SYMPK, SYNCRIP, TADA1, TADA2B, TADA3, TAF1, TAF10, TAF11, TAF13, TAF15, TAF3, TAF4, TAF4B, TAF5, TAF5L, TAF6, TAF6L, TAF7, TAF8, TAF9, TAF9B, TARDBP, TAX1BP3, TBL1X, TBL1XR1, TBL3, TBP, TBPL1, TBX3, TCEA1, TCERG1, TCF7L2, TCOF1, TDP2, TEAD1, TERF2, TERF2IP, TEX10, TFAP2A, TFAP2C, TFDP1, TFIP11, TFPT, TGIF1, THAP11, THAP3, THOC1, THOC2, THOC3, THOC5, THOC6, THRAP3, THY1, THYN1, TIA1, TIAL1, TKT, TMA16, TMEM201, TMEM209, TMPO, TMUB1, TNPO1, TOE1, TOP1, TOP2A, TOP2B, TOR1AIP1, TOX4, TP53BP1, TPI1, TPR, TPX2, TRA2A, TRA2B, TRAF4, TRIM27, TRIM28, TRIP12, TRIP13, TRIR, TRMT1L, TRPS1, TRRAP, TSLIG2, TSLIG3B, TSPYL1, TSR1, TTF1, TWIST2, TXNL4A, TXNRD1, U2AF1, U2AF2, U2SURP, UBA1, UBE2E1, UBE2E2, UBE2I, UBE2M, UBE2N, UBE2T, UBE2V1, UBE2V2, UBFD1, UBLCP1, UBN1, UBN2, UBR5, UBTF, UCK2, UGDH, UHRF1, URB1, URB2, USF1, USF2, USP22, USP3, USP36, USP39, USP7, UTP11, UTP14A, UTP18, UTP20, UTP23, UTP3, UTP4, UTP6, VEZF1, VPS72, VRK1, WAPL, WBP11, WDR13, WDR18, WDR25, WDR3, WDR33, WDR36, WDR46, WDR5, WDR55, WDR5B, WDR74, WDR76, WDR82, WIZ, WTAP, XAB2, XPC, XPO1, XRCC1, XRCC5, XRCC6, XRN2, YAF2, YBEY, YEATS2, YEATS4, YJU2, YTHDC1, YY1, ZBTB11, ZBTB21, ZBTB24, ZBTB35, ZBTB43, ZBTB7A, ZBTB9, ZC3H11A, ZC3H14, ZC3H18, ZC3H8, ZC3HC1, ZCCHC9, ZFC3H1, ZFP64, ZFP91, ZFR, ZFX, ZHX2, ZKSCAN1, ZKSCAN8, ZMYM3, ZMYND11, ZMYND8, ZNF143, ZNF146, ZNF148, ZNF174, ZNF207, ZNF24, ZNF281, ZNF326, ZNF346, ZNF362, ZNF384, ZNF444, ZNF512, ZNF512B, ZNF524, ZNF579, ZNF592, ZNF593, ZNF638, ZNF639, ZNF668, ZNF687, ZNF740, ZNF768, ZNF787, ZNHIT1, ZRANB2, ZSCAN25, ZSCAN26
